Paper: PMC9243627
Gene lists read by software from the paper's tables and supplementary files (Rummagene). Names were converted to human gene symbols, whatever the organism studied; row order is not kept.

Column: mmc1.docx-0-Symbol
Caption: Multimedia component 1
Genes (268): CBX4, RPS6KA1, FOXJ2, ATF5, POLR3G, PGR, HMGA2, LRRFIP1, BUD31, HDAC9, VEGFA, LIF, BATF3, MAML2, SPEN, CPEB3, IL6, TRIB3, NPAS2, KLF11, FZD5, TAF5L, TRIM27, NOCT, TET2, NR2F2, CHCHD3, SUV39H2, SP4, CKAP2, SNAI2, EID1, CSRNP1, TAL1, NR1H3, NCOA3, CDKN2A, BEX1, TCF21, CNOT1, TAF1A, ZNF593, MECP2, NFATC3, HOXD8, MDM2, GRHL1, MNX1, BPTF, MED30, TGFB1I1, RNASEL, ZNF174, CHD1, FOXO1, RIPK1, SMAD2, CBX6, MED17, IGF1, INSM1, XBP1, HEXIM1, DCAF1, NFYA, RORA, KMT5A, TNKS, TEF, AFF4, BMP5, SATB1, TET3, BRD3, RIGI, PID1, TCF4, CD40, BRCA1, PPARGC1A, IL33, FOXK2, TCF25, TNFSF11, CHD3, ORC2, TBX5, ALX1, TEAD4, TFAM, BCL11A, RFX3, CBX2, MEF2A, HOXA5, FST, KLF12, ASXL2, EPC1, GATA2, SUV39H1, PRDM5, GTF2H2, ATRX, SNCA, NACC2, CDC73, KLF2, EOMES, KAT2B, CEBPG, PAX6, ATF3, NFIA, EPCAM, ZBTB1, HNF4G, GATA5, LRP6, TFEB, KLF5, FOSL1, BCL11B, SNAPC3, ZFHX3, ARID5B, CCND1, GABPA, IFI27, MEF2D, CRY1, SOX11, TRIM24, ELP4, TAF9B, PITX2, MZF1, MED16, HEY1, TBL1XR1, PRKCB, GTF2A1, TCF3, FNIP1, TSC22D1, HMGB2, CIAO1, MXD1, TCF12, WT1, PIR, FHL2, BMAL1, MYBL2, GATA3, NCOA1, CGGBP1, FOXF1, EDNRB, RBPJ, MED13, GLI2, PAWR, FNIP2, SOX17, CXCL10, BMAL2, HDAC4, DKK1, CRLF3, CSRNP3, TFAP2C, HIRA, E2F1, ETV5, ELP3, USP2, RUNX3, ATF7, MAFF, NHLH2, CEBPA, E2F7, TPR, MYO6, PLK3, PPARGC1B, CTNNB1, SETX, ELK4, SOX2, NR2F1, DDX5, NFATC1, TADA2A, HOXC6, ELP2, STAT6, PROX1, HMGB1, FOXA1, CAMTA2, OTUD7B, MITF, FOXA3, NR2C2, ZNF141, ELOA, DR1, MACROH2A2, ZNF354A, TCF19, IVNS1ABP, DBP, GCFC2, CREBRF, MEOX2, BMP6, BMP2, SUB1, DNMT3B, HSF2, MET, MESP1, MLX, VEZF1, RITA1, PHIP, HOXA10, F2RL1, CEBPD, STAT1, FGF2, MYOCD, BHLHE40, IRF4, GABPB1, MACROH2A1, ETS2, PRDM16, KLF15, KANK2, ZHX1, ETV7, HCFC2, RXRA, SOX4, DDIT3, HES1, ONECUT2, UBE2I, MEF2C, NFAT5, BLZF1, SMAD4, POU4F2, MAVS, POLR2D, EZH2, RGCC, SMAD3, ARRB2, NUFIP1, NFIX, ZNF367, KLF7, HHEX, MSC
